Paper: PMC13753672 (part 58 of 61)
Source: Rummagene, which extracts columns of genes from supplementary tables. Genes are given as human symbols even where the study used another organism, and not in the table's order.

Column: PTR-40-6154-s001.xlsx-Sheet1-Unnamed_200
Genes (1418): BEND6, MED18, AMPD3, OSTM1, ZNF697, CD7, GPR19, CAGE1, CERCAM, SDCBP2, SPRY2, GGA2, PWP2, SERPINA9, UBE2T, TSPAN33, NIPAL1, SARM1, MARCHF3, ATP8A2, ZBED4, ZFP69, USP39, FGFBP1, AHCYL2, CMAS, ATG101, PDCD2L, GLA, RNMT, GPC1, ABI3, OGG1, PIP4K2A, GPAT3, SLCO4A1, SBK1, PSMD6, ASB4, PSMB6, GRAP, DDX31, RTL9, UTP15, CYCS, SGMS2, AHSA1, ATP9A, PLAUR, DYRK3, MEGF11, SLC17A5, MPZL3, RNF19B, PRR13, BTG3, DRC9, MSANTD4, FASTKD2, HDHD5, CMTR2, FBXL22, CCDC171, DUSP28, TEX30, FTSJ3, ATP13A4, UBOX5, ZMYM1, TAGAP, ADRA2A, AGO3, ZNF418, FAM171B, PLEKHG6, ORC2, ZXDA, UQCC1, DUSP3, GGCT, PSMB7, HPX, IER3, RHBDD1, MTRR, PAK1IP1, RASAL2, MAP2K3, IPMK, DNASE2, GFER, VAC14, CDC25A, MRPL45, TEDC2, ZWINT, ESAM, SPRYD4, AGGF1, UHMK1, MTFMT, HECTD1, HEATR1, EIF5, ALAS1, NUP153, RBMX2, KNOP1, SFN, BDKRB2, HSPA5, CFAP184, PELO, USP45, MRPL16, PRSS35, PLET1, SERPINI1, UBQLN1, KIF2A, GCC1, CLBA1, RPP38, DEDD2, C2CD2L, PHF21B, ADPRM, PGD, NUDT15, MYRFL, MED26, TRAPPC10, JTB, TDRD6, POLR1E, LRRC28, FAM161B, RAB3B, B3GNT6, TMPPE, NEU1, TGIF1, UTP4, TTC1, CIAO3, FBXO47, HTATIP2, SLC16A5, OTUD4, PMS1, AARS2, LRRC14B, SIPA1L3, MTTP, PHTF2, HGSNAT, GSTO2, LRRC8B, BSPRY, DDX27, UTP23, ZPR1, ANKRD9, NR1D2, TIGAR, SDAD1, CCNT1, ME1, CCDC81, RDH13, KLHL11, MAP3K13, CSRNP2, RBM15, ZFAND5, MYC, GPCPD1, CCNF, UBB, SNIP1, CRABP2, CFAP300, ORAI1, GCLM, NT5DC1, AMHR2, ZBTB43, THEM6, FAM13A, PLB1, HDAC6, PIGM, NR1D1, CBLL1, EFNA1, HYOU1, PLIN2, FAM53A, ATG5, MREG, TATDN2, USP14, PPM1G, TLCD2, DNPH1, DNMT3L, CHCHD4, BLOC1S2, HSPA1A, PPP1R15A, RELT, SLC67A2, BAMBI, TMEM185B, LZTS1, CRELD2, CACUL1, GCLC, PRTG, GTF2E1, MDN1, YPEL5, PARS2, NOLC1, NAGPA, TBC1D15, BPGM, TMEM79, PRDX1, CDK12, FZD3, DDIT3, LRRC59, CREM, UPP1, SLC16A10, ZNF394, PRKAR1B, NUP93, ACKR2, SHKBP1, XPC, NEDD4L, SLC41A2, ATP6V0B, AAR2, DHX8, FNIP1, ERN1, ADGRA1, HOMER1, UTP18, NOP2, KBTBD2, ELMO1, AMIGO1, MOAP1, GSTA4, PLAA, TRIM63, GSTA3, PNPLA2, SEMA4D, IER5, RBM34, SLC1A2, RTL10, TMEM202, PHOSPHO2, TNFRSF12A, PDE4D, RRS1, MAP7D2, PACC1, PRKRIP1, USP10, ARV1, GLUL, PLCXD2, IFRD1, PCTP, PHF7, TBCB, SLC48A1, POLR3A, PLEKHB2, ABCC2, ACSBG1, RND1, TMEM158, BRD2, AFG2B, HAP1, EIF2B4, ACOT2, ABAT, ATAD3A, VPS11, FGF21, CSRNP1, CD300A, NOL6, PTPRN, LIX1, GIPC2, HMGA2, SHMT1, S100A3, FHDC1, SEC11C, EEF1A2, LAMC2, BID, ALG1, NOC3L, SMG8, MRTO4, SGSM3, MIEN1, PPARD, SLC8B1, NNAT, OBSCN, MTMR10, CCDC124, PHF1, TRIM43, PTGES3, CDK5R1, SPIN4, AARS1, GDPGP1, IL20RB, DDX21, PLEKHF2, PSMC2, CDC34, CYBRD1, LCMT2, SLC3A2, CEBPZ, LAMP1, GPR63, GBA1, WHAMM, PRDM9, FAM199X, FITM2, FOSL1, GSTA2, TAF12, ERO1B, OTUD3, RRAGC, TEX14, FASTKD3, PLA2G4A, ICMT, SAXO4, YOD1, NEK10, FRAT2, CLCN5, CSPG5, SLC12A9, TRMT10C, EIF3D, MCTS2, SLC35E4, NPLOC4, SMYD4, SLC5A6, DOT1L, PUS3, FBXO30, NIF3L1, ITGA7, NUP62, AMPD1, GRHL1, PFN2, KRT76, VWA1, NPC1, PSMB2, PIP4K2C, YARS2, PSMC1, MYO18B, NKRF, COQ10B, PDE12, ATG9B, PRPF3, TRIM62, DNAI7, KLHL21, NFE2L2, POR, SS18L1, CD274, NAA16, PIGW, KRT16, JAGN1, PPP1R16A, GALR2, SLC16A11, CYSTM1, API5, DCUN1D4, GNMT, PADI2, NUBP2, BAIAP3, SAXO2, ZMPSTE24, PLAGL2, DDX18, TARBP1, TSPAN12, PYCR2, RIOK2, MOCS3, ZSCAN29, ZFAND2A, SLC11A1, PMM1, BEND3, STAB1, TNFRSF9, BRF2, DIP2B, WDR81, MOK, ADRM1, SLC19A2, SF3B4, CHML, LRP10, HSDL1, CDKL3, CALR3, ESD, DNA2, SCO2, ATMIN, NAV3, NRCAM, HSD3B7, AEN, MRPS22, INSL6, BLOC1S4, TMEM192, VWA3A, CHRNB2, MFSD6, RHPN2, LIN52, OIT3, MED22, ACADL, SPTBN4, SSTR5, SLC25A33, NMT1, DDI2, CLN8, DUSP16, TOR2A, DUSP1, CCT7, ZXDC, PIK3R3, PUS7L, MPV17L, SQSTM1, POPDC2, OLFM1, FBXW10, KPNA4, JMJD4, JAKMIP3, PRDX6, EIF3B, ARHGAP44, ZBTB40, NKAIN1, HVCN1, GRTP1, TAF4B, FDXR, ELOVL4, APOE, MLH3, ODC1, GPRIN2, GRWD1, RPGRIP1, SLC20A2, RNF225, ARHGAP22, CRY1, KPNA1, ATP23, HSF2, ARIH2, UAP1L1, NR2C2AP, HCCS, PSMA5, BTBD18, TXNRD3, PLEKHA3, ATP6V0A2, FNIP2, RRN3, GPAT4, LRP8, EREG, RCE1, SRFBP1, ZBTB11, TMEM236, PON3, PLXDC1, PRR7, SEC23B, RETREG2, CIPC, CEP76, TMEM161B, IGSF9B, ACOT13, ITGB2, MMP10, CIMAP2, IL12RB1, ARHGAP4, NPC1L1, MAP3K9, RXYLT1, BTNL9, KLHDC4, ZNG1A, CD247, WFDC3, MLX, GABARAPL1, QTRT2, BRPF1, ABT1, DENND5B, SIMC1, DGKE, CD68, TWNK, TSR1, CCDC137, MUL1, NHP2, COPRS, ATP6V1D, BLCAP, HGH1, GTPBP4, UBR3, DEPDC7, SNX30, CACYBP, WNT9A, CYP2U1, NAPB, STX1A, NXT1, PHLDA1, UCK1, LEPR, SLC1A4, ZDHHC14, FXYD4, TXNRD1, TRMT61A, MFSD1, VCP, TOR1A, ETV4, ABL2, CRAT, LINS1, OTUD6B, SGF29, GEMIN5, CHORDC1, PSMD12, PTP4A1, OLR1, AVL9, SLC10A3, AHCTF1, CHPF2, SLC26A6, CCNO, RPS19BP1, CDV3, DNAJA4, PSMD5, MED17, PSMD11, PDSS2, ZBTB10, DPH2, AGRP, TBCEL, SAC3D1, BTAF1, LGALS8, SSX2IP, TENT5C, VGF, ZFP64, PPAN, KRT8, MAFG, PPA1, SIRT1, TIPARP, DHX29, RWDD4, PYGM, AMFR, USP37, COX10, EPHA2, ZFPM1, RAD23B, TRIM36, FAF1, DUSP2, PTGR1, ZBED5, MAP3K2, HIF1AN, METAP1, PRMT6, TAF6L, ATP6V1C1, NKIRAS1, DHX37, PPTC7, PARVG, UBE2G2, PLCD4, CCT3, EFCAB6, TRIM37, PPAT, RAE1, NOXRED1, NSUN3, SPDEF, IPPK, PITHD1, TMEM201, NOMO1, DUSP6, IRS2, MMP15, NRIP1, DNTTIP2, METTL22, PIP5K1A, DOCK9, TRIM69, TMOD4, EXOC3L1, PTTG1IP, B3GNT4, VPS50, SURF6, VPS26A, SLC25A25, TUBB4B, TMEM267, FEN1, TOMM34, TEAD4, TGM3, SEZ6L2, ANGPTL4, PPP1R10, GSR, PLPBP, ZSCAN12, ATP1A3, TAF13, CCDC43, LETM1, BLTP3B, MAFK, NUFIP2, ORMDL1, URB1, UPK1A, ABHD4, NT5DC3, SMN1, CCDC25, COASY, ITPA, NOL8, GPATCH3, RAB11FIP1, TXNL1, UFSP1, EIF6, TEKT2, LIMK1, RRP9, NOCT, PIH1D2, DDX39A, RBM45, DGCR8, NLK, HSP90AA1, TMEM169, SEPTIN1, RITA1, ZBTB2, RBM19, ATG16L1, FLVCR1, NOL10, DYNLL2, AKAP6, HAGH, ANKRD66, RCAN1, SLC61A1, BYSL, TESK1, USP7, ZNRF3, DMXL2, ORC1, EFNA2, ABCF2, HSPA13, IMPG2, FIZ1, BPNT1, PHKG1, SACK1H, KCMF1, FAM219A, KLF16, TOB2, TXN, DNAJB13, ALOXE3, RC3H1, CCDC92, DDX52, EIF1AD, PRDM2, HMGXB3, CDK2AP2, PINX1, SAP30, EAF1, CNBD2, NFKBIB, ZC3H12C, PDZD2, PLA2G6, MFSD11, RC3H2, TAX1BP1, VPS37B, MYH11, LRRC24, E2F6, ZBTB6, MIEF2, CIAPIN1, LCOR, IDE, NAPEPLD, KCTD4, MIS12, ERC2, GALNT11, LPIN2, MCM10, EXOG, TYMP, ECM2, ADGRA3, SNX8, PANX1, BOP1, SLC17A7, UBXN4, KLHL41, CBR3, TMEM74, VWCE, CDCP1, LIN37, FXR2, PVR, CREG1, STRIP2, ROM1, RHOBTB2, PPFIA4, TAF1A, CCDC174, RTN4IP1, ZNF112, SPRY4, SLC16A1, WDR3, SGK1, DNAAF2, PHF5A, KRT5, ZSCAN20, VMA12, GCH1, ETV3, KLC2, CFAP74, STK4, BMP6, ATP1B3, PNO1, OSER1, LTV1, SLC15A4, CFAP53, GABRB1, DUSP5, DENND1B, CCDC170, PEX13, MSANTD3, FAM53C, GNL3, KCNAB2, ABHD13, LY96, POP5, ARID3B, B4GALNT3, TRMT11, B3GALT6, CEBPA, PRPF4, LAYN, RALGPS1, HOXB4, UTP25, RUSC1, PEX11A, SLC35B1, WFIKKN1, NGDN, EPDR1, RPP40, KLHL15, DPP7, CDKN2AIP, MICU1, SINHCAF, PARD6B, WDR75, TECTA, TALDO1, MMD, SHLD2, HBEGF, ACTR5, ZSCAN18, ATP6V1B2, STIP1, PIM1, MSH6, METTL16, CMTM6, ZBTB17, CIART, MDM2, RAB43, TCAIM, RNF183, ZSWIM6, INIP, MIER3, ABCC1, PDHX, NAA80, L3MBTL2, DNAJB9, SPNS1, CCL25, UBAP1, CADM4, MRPS18B, HPDL, SPIRE1, BTBD10, VWF, SRPK1, GNS, WNK3, UBTD1, SLC6A8, TSPAN5, EIF2B3, FBXO33, LYSET, DUSP4, KCTD13, GRHL2, BLVRB, TEX10, POLR2A, MFAP3L, WDR18, EIPR1, HSPB8, ATG14, EPS8L2, GDNF, PTPN4, TLE1, UBC, ARMC7, PRAM1, WDR89, TESMIN, TBC1D2, GSTO1, ZSWIM1, GPANK1, ADSS1, KANSL2, SLC30A1, LARP4, GPR156, IFITM10, CD300LB, POLR3E, TOM1, KDSR, GET3, GAREM1, MTF1, ABTB2, TAF7, IL36G, SLC35F6, CATSPERD, LYPD6B, CAB39, CNBP, PIKFYVE, DOHH, NUP50, SUMF1, CDT1, HFE, MEF2B, PSMC5, RIBC1, KBTBD8, MAFF, PGM2L1, HSPH1, LRRC58, HAVCR2, DOC2A, TPST2, DIABLO, PPCS, TOPORS, SLC25A44, MEIOC, LENG9, SLC23A3, WAPL, RAB5IF, VPS33A, SLC38A7, B3GNT3, AFG3L2, KLF5, CLP1, GTF2A1, ANKRD61, ZDHHC18, PLK3, LYRM1, ATP6V1H, NUDT6, CHD1, ZFP36, SMG1, DBR1, CTSD, SHLD3, SNX11, RNASEK, HACD3, ERCC8, ST6GALNAC2, TENT4B, RANBP9, UBE2O, TIMM29, ANKRD33B, SIRAL1, SGPL1, CHD7, RPUSD2, RHEBL1, ZMYND19, MYO19, PSMB3, CBR1, AZIN1, CLPX, CDNF, PSMA1, SLC38A12, SCML4, RBSN, SLC7A11, ZC3H10, CCNJ, YAF2, RBM27, SEMA7A, ZCCHC3, ZBTB21, DDX20, DYRK1A, MORC3, LBHD1, NOP9, NOL11, GADD45A, NPHP4, SMG5, GFM1, UBE2F, PRRG4, WFS1, TBR1, GTF3C4, TRUB2, PSMD4, SNRPA1, ARL4A, STRBP, TTLL7, MACIR, SLC16A13, DGAT2, RBM38, SRXN1, PSME4, LRRC51, SEMA5A, FASTKD4, BRME1, SLC39A6, ITPRIPL2, KIF5C, MAPK6, PCNX4, DCAF12, BAP1, TAF5L, SAMD4B, IFI30, SERAC1, TDRP, IGHMBP2, NLN, RAD17, DNAJB1, PAFAH2, SUMF2, TBL3, NIPA2, RIOX1, NCBP1, NDUFAF4, PIGL, USP20, TTN, RIPK1, CDC45, PUS1, ARHGEF6, CEP85, ARFGEF2, CEP85L, ZBTB44, GRIN3A, CLPP, TIMM10, HSPA4L, HSPA4, ATF1, IL33R, ELAC2, ETV5, MON1A, MPHOSPH10, PSMA7, TCN1, DDX54, TSHZ1, SH3BP2, SMCR8, SHTN1, HGS, ELFN1, NIP7, YTHDF2, CCDC86, PDE2A, LIN54, LAMA3, ABCC4, RPF1, ZFHX2, SERPINE1, NABP1, GP5, PSMB4, SLC39A4, DNAJA1, NASP, DNAJC2, TRMT6, SLC52A2, TAF3, STK35, SDHAF1, DIS3, SERGEF, TMA16, SLF2, FARSA, GPN2, MLKL, KLF11, DHX38, FBXO2, UNC45A, CGAS, EID3, YRDC, RANBP2, TRAF6, SPG21, HMOX1, PABPC1L, NGF, NQO1, CTSL, TMEM91, IQCK, GSS, PRMT7, NFATC2IP, PSMC4, PSMD2, GRK1, ATG4D, CYP1A1, CEBPB, ATIC, LIG4, FAM180A, RRP12, FAM220A, TUBA4A, GSTM3, LMTK2, PSMB5, SLC4A7, NOL9, GSTA1, HTR2A, JADE3, PSMA4, PHOSPHO1, TEX2, CIB1, SLC20A1, ATXN7, DCUN1D2, TRMO, ATF3, GDPD1, ABCB6, CD93, NUP54, CCDC117, LEMD2, SLC16A6, ABITRAM, PEPD, TSLIG3A, LGR6, RNF115, ELK4, HELQ, TFRC, CAT, SPRYD7, EPB41, TRIM17, ATP6V0E2, DNAJB2, DCUN1D3, PGRMC1, CCDC106, YKT6, ZC3H8, DERPC, RBM14, MED28, MLLT11, AKIRIN1, PCGF6, SLC35E3, CRCP, SMAD7, PSMC3, LRRC1, PROCR, THAP7, USP3, POLR1B, HMGA1, QRSL1, MED10, USP31, ETHE1, LANCL3, NIM1K, NAA25, PSMD9, CLN5, MBP, ZBTB39, ZCCHC10, USP27X, VPS18, COBLL1, SLC25A26, PRICKLE4, HAL, TCF23, H2AC18, TNFRSF21, MYBBP1A, GON7, TXNDC2, CSF1R, RAD9A, NCOA3, PSMD1, PSMC6, GRPEL2, CCDC116, DLGAP1, GRAMD1C, APBA3, ANGEL1, PSMA2, COA7, NECTIN1, BAG3, DHFR, NAP1L2, METTL13, ENTPD5, MCM3, CPM, NOP56, CTDP1, OSGIN2, GSTA5, PTRH1, PYCR3, TMEM179, NYX, GRPEL1, SSMEM1, ABHD3, CNNM4, GALNT7, CERS3, RBKS, QPCTL, CFAP161, ZC3HC1, TAF1C, MRM3, UTP20, SCAMP1, GNPDA1, NOP16, CRYBG3, SLC25A38, LPIN3, TMC8, TMEM50B, CD72, WFIKKN2, CLDND1, GTF2H1, DUSP9, PSMD13, SLC30A4, NDFIP2, PSMD7, NUFIP1, MCM2, PTGES2, PTGS2, WDR62, ATXN7L2, KBTBD6, GTF2F2, SAYSD1, OSBPL10, PWP1, WRAP73, H4C8, SLC22A4, ATP6V1A, FLCN, ITGB7, LY6G5B, RAB20, ALS2, CHUK, HSPBAP1, MAK16, BRAP, ACSL1, AFG2A, MRS2, MPP4, GABARAPL2, IFRD2, SETD1A, HUS1, HAS1, MOCOS, MAST1, LAT2, OSGIN1, P2RY2, GPRC5A, LSMEM1, BAZ1A, SLC25A19, NMD3, TYRO3, RIOX2, H3C15, GBE1, TREML4, RMP64, SPRING1, PSMD3, SLC66A1, ITPRID2, EQTN, LRRFIP2, IGDCC4, PCOLCE2, UVRAG, REEP6, EVPL, INTS12, CPT1A, BPIFC, SAT1, LARP1B, PSMA3, CNGA3, FTL, OPN3, KLHL2, GGPS1, NHLRC3, SOAT2, PIWIL2, PRSS16, KAT14, SEPHS2, METTL18, NDUFAF6, ARL4D, KCNK15, PSMD14

Column: PTR-40-6154-s001.xlsx-Sheet1-Unnamed_201
Genes (2224): TNFRSF14, RPS2, TSLP, KRT19, ERLEC1, ANKRD34A, FAM13C, TTC32, FCGRT, DGKI, EPHA4, DDAH2, FLT1, SNCG, SHCBP1, XBP1, NME3, HACD4, SUGCT, PALLD, ADAMTS15, CLU, PCDHB13, SAPCD2, PRELP, CXCL1, IGFBP4, IFITM2, NAPRT, NOG, LCN2, NACC2, GPSM3, NFATC2, IL6ST, TCN2, BGN, MATN4, PER3, GRIA1, NPR2, CAMTA2, MSRA, ZBTB37, FLT3LG, WDR72, NEGR1, DLGAP5, TBX15, FADS3, SVIL, TMEM44, PLPP7, TMEM229B, TSC2, ABCC3, FER, CCDC17, H2BC13, PPOX, LGALS2, HHAT, RAET1E, NPR1, GAS1, SEC14L5, CLK1, TRPV1, SHROOM1, MTURN, LASP1, ANGPT1, CCDC148, CASP4, ARHGEF3, AGT, NAAA, MYLK, GGT7, R3HDM2, KPTN, SNX32, MCTS1, NAT14, TIMP3, KRT7, ITM2B, NPEPL1, LAMA5, FXYD1, SLC2A10, ASPA, XKR5, ACOT11, COPZ2, FOXO6, HSPG2, GPR85, GRB14, DNASE1L2, ADCY1, ABLIM1, EML1, WNT6, SARDH, MYL6, SPATA24, RASA3, SLC25A17, VGLL3, RNASEL, COL2A1, SRI, HTRA4, SERPINE2, CENPM, KIF6, TSPYL4, MCCC2, CDH11, MMP17, OAS3, RHOU, RTL5, ADD2, FOXRED2, DES, CCDC82, GLB1L, CEBPD, CCL8, IRAG1, C4B, CIT, RHOJ, NRM, XAF1, TMEM176A, SLC18A2, ITGA6, MMAB, IGSF6, LPCAT2, GDPD3, ECM1, MAGED2, RIN2, BRCA2, CDC25B, PCDHGA9, TLR2, IQGAP3, ARHGEF28, ARHGAP20, CCNA2, ALDH18A1, ARHGEF39, EVC, HEY1, UNC13A, ZBTB8A, PTPRF, P2RX3, GALE, COL3A1, DOCK11, ZFAND1, SLC2A6, RNF144A, EPAS1, OTX1, CNN2, GPC3, TGFA, GPER1, KLK10, ANAPC13, KCTD14, NIPSNAP1, TLR3, EEIG2, DUSP22, PSRC1, HACD1, ESR2, RASL11B, GABBR1, TNFSF13, CCN5, MYCL, RINL, GXYLT2, SLC25A23, OGN, PAPPA, NEDD4, VNN1, SAMD9L, HOXD8, EBF3, SLAMF8, HSD11B1, IGSF9, ZBED6, HRCT1, MGAT3, ADAMTS16, ADHFE1, RNF213, CYP46A1, BAHCC1, B3GLCT, IRF7, FGFR2, ADAM23, ADAMTS5, GATA3, ADRA1D, OS9, CLEC11A, FAM107A, SSPN, CCDC163, LSP1, MINDY2, TMEM218, PMP22, COL1A2, TNNT3, EID1, AXL, MPEG1, RBMS3, SEPTIN5, SGSM2, NSDHL, PYCR1, MAML3, CACNA1C, MPST, RGS3, GJA5, SVEP1, ABLIM2, RBM3, SH2D6, PHACTR1, AP1S2, UPP2, ACOX2, PLAT, DBN1, SP140, ASPN, CCL11, ECT2, GJB5, TMSB10, FST, POLM, BICC1, IGF2, TCF7L1, CAPN5, SMIM40, PCDHB16, CLYBL, VAMP2, IKBIP, SNAI2, GHR, PCDHB11, PTGIS, AFF3, FOXP1, TCF4, VEPH1, ADAMTS10, TTYH1, PSME1, ARHGAP18, FKBP3, TSC22D3, GPC6, CDKN2D, BIRC3, PLXNB1, VGLL4, SORCS1, DUSP15, GRPR, PLA1A, ZKSCAN7, ALDH6A1, RECK, POFUT4, RAB3D, ENTREP3, SFRP2, CDCA7L, CALD1, ID1, HIC1, FILIP1L, ARMH1, NOS2, ITGA2B, PRRX2, NHSL2, PTTG1, BMPER, TCF19, GSDMD, MBLAC2, FMOD, SLC25A24, EXOC4, KLK14, ANK2, GDPD5, PCDHB4, LAMB1, RBMS2, ARHGEF25, PRR22, NDUFV3, PRRX1, LYPLAL1, GMPR, TRIB2, USP2, HDAC7, EPN3, ARHGEF9, PEX11G, LCTL, POU2AF3, ENAH, PCDHB10, FHOD3, IAH1, HIPK4, MX2, AURKB, BMAL1, NUF2, PLP2, TBC1D32, TNNT1, CDCA3, LIFR, ATP6V0A4, SEMA3C, ADAMTSL2, LCK, SHISA4, NOTCH1, FKBP11, CARNS1, SNX18, OGDHL, FNDC4, BBC3, NHS, GRIK5, BBS1, CHPT1, NOL3, IFT43, ITGB3, SAPCD1, GALNT15, RIGI, PIF1, LPAR4, TIMM17B, PTS, PCDHB8, ZKSCAN2, WFDC12, SACK1D, STEAP1, CPED1, GPRASP3, ANAPC5, MOV10, LGALSL, SDSL, HTRA3, MRAS, BDKRB1, GBP7, SLC4A4, PROKR1, RTKN2, CTSO, RHOBTB3, FDPS, ARHGDIB, KIRREL3, PBK, NOL4L, VWA5A, CNOT12, BMP1, FZD2, PLSCR2, IL1RAP, MEIS1, MDFI, RTP4, CEP72, ESYT2, DLX1, FAM193B, USP18, ADAMTSL4, SHANK1, EOGT, SYN2, CHST3, CDC42EP1, MAGED1, SCARA5, FGF23, TNFRSF25, HEMK2, NDUFS4, PARP9, ISG15, MMP9, RGS11, EMILIN1, FAM162A, OXR1, MFAP4, EPHB6, CAMK2A, TTC28, NPDC1, GGT6, MND1, ABCD1, SULF2, FAM161A, CRLF1, VILL, ALS2CL, COL6A5, TNFAIP3, EGR1, GREM2, ADAMTS12, FADS2, MAMDC4, VPS28, INHBA, PRC1, PLEKHG2, KALRN, HID1, GBP2, PSD3, PIANP, CBX7, SMIM1, PANK1, CC2D2A, PHYHD1, MPND, WNT5A, RTN4RL2, RASGRP3, CROCC2, PLSCR3, AMOTL2, INTS6L, SH3PXD2A, GBP6, CARD10, ATXN7L1, DTX3, MX1, THBS1, ATRAID, SDC3, RTL8A, HSD17B7, AKAP12, HGF, LFNG, ADAMTS1, SAMD12, TFPI, AKAP7, ERG28, PCDHGA10, OSGEP, TSPO, TM4SF1, MXD3, CCDC74A, COL27A1, NARF, CENPE, PSMB8, SSC5D, LMCD1, CXCL5, DDR1, SH3KBP1, YDJC, IVD, PFKFB1, EML2, MYL12B, PCCA, PEAR1, EGFL7, SCD, TBC1D4, CDC20, PDE1A, CTDSPL, BEX3, MTMR11, CHD3, PIK3C2B, BORCS7, CAPNS2, SOHLH2, NR1H3, ENDOU, MUC1, NRGN, RAB30, COL18A1, KRT13, RASA4, DLX4, TET2, MACROD1, PLSCR1, IL36R, SOX11, MMACHC, ECE2, MASP1, NENF, THRA, PCDHGB6, CNGA2, DPYSL3, TM7SF3, VAMP5, IL6, MAN2A1, DLX2, ZMYND15, ARHGAP29, MEIS2, MRPL23, PLPPR3, HCFC1R1, EMP2, ZFP57, PRND, RERG, ANXA3, TIMP1, STC1, CHURC1, SYN3, EHD2, UBE2L6, MMP28, SERPINB8, ADAM19, BST1, PPP1R3C, MACROH2A2, INPP5D, VMAC, RAPGEF5, ORM2, SLC50A1, PRRG1, KIF14, CLDN9, DDX60, LRRK1, STEAP4, GNB4, GPR17, S100A1, APOL6, KIF20A, PCDHA5, NHERF2, LOX, MID1, GABRE, FOXS1, UBE2E2, SYNPO, ACTA1, NTRK3, KDELR3, CRYBG1, INPP1, TEAD1, SLC39A13, MTA1, PYGO1, APP, ACP2, COL11A1, FADS1, ACTA2, RASSF4, GSAP, KIF11, KRT83, DIP2A, GLT8D1, SCN7A, CTNNAL1, CYB5R3, TLN2, GLIPR1, YPEL3, HMGCS1, KLF13, CDK14, GPS2, RAC3, ABI3BP, CCBE1, A4GALT, PARM1, TOP2A, DPT, CAVIN1, ST3GAL6, H2BC4, NUDT17, PCDHGA4, FNDC1, EDNRA, SIGIRR, TTC3, HAUS1, EMC9, PHETA2, EMC2, EGR2, KAZALD1, ABCA1, SPACA6, DYNC2LI1, CASP14, TNRC18, ZMAT1, SSBP4, PDGFRA, PRKAG3, SLIT2, MFAP5, TAP1, DLC1, AFAP1L2, PPFIBP2, PIMREG, CCDC92B, PCOLCE, SERPINF1, CHD9, ZFHX4, CLIP4, COX20, SEPTIN11, TAGLN2, STEAP3, TTYH3, SHPK, SLC1A5, FN1, EFNB1, CREB3L1, PARP12, NCKAP5L, SLC29A1, CDHR1, ALDH3B1, NUSAP1, OAS2, RCBTB2, PGK1, SERPINH1, EHF, FBN1, RGS8, CASP12, HOXD4, NFIX, CNRIP1, MTSS1, HOXA3, LYNX1, CYP39A1, GBP3, FZD4, TGFBR3L, TSPAN32, FEZ1, OBSL1, SH3BP5, NAB2, LDHD, TCEAL1, DHRS3, MICALL2, HSPB2, CTNND1, PLCB1, CCDC184, PRDX4, CCNG2, LSS, PCDH18, CD74, TREM2, SEPTIN8, FCRLB, GNAI2, MAMSTR, RARRES2, LRBA, ABHD16A, LST1, CRIP1, PCYT1B, EVI5L, SH3PXD2B, FAR1, HYKK, CEP112, CTBS, SEMA4A, MEGF10, PSMB10, TNIP1, CCNB2, DGKA, SV2A, DUSP8, DHCR24, TPM2, FAM20A, FBXO31, KIF20B, NFKBIZ, ID3, ASS1, AJM1, SPN, SELENOP, ADAMTS14, SLC1A3, RACGAP1, TIAM2, EHD3, GLI3, LPP, CCN2, S100A11, TEP1, NDUFA13, MAPT, RRAS, DLK1, FSCN1, HIVEP3, DCLK1, SLC46A3, RAPGEF3, TLR1, MTSS2, OLFML2B, CBLN3, SNED1, TBXA2R, DTNA, C12orf57, ANPEP, WDR19, DLG4, PARPBP, PCDHGA8, MOSPD2, FGF7, ISLR, AIPL1, NOD1, AACS, CENPF, DRAXIN, DCHS2, P3H3, LEPROT, CASP1, LCA5L, IKBKE, CSF2, CCNI, NR1D1, PTPN13, LRP2BP, SH3BGRL, COMMD1, C1RL, CCND2, AZIN2, PBXIP1, AHR, DPEP2, G6PC3, PTCH2, MAP4K3, PLEKHA4, SP100, CNGB1, CCDC90B, PI16, STC2, VDR, MAPKAPK3, LRRC55, SSBP2, TRABD2B, PPARGC1A, MRPL33, ATF5, SPC24, CRYZL1, PRUNE2, LIMD2, GRAMD2A, LOXL2, SAMD5, SPP1, WDR41, CENPX, WARS2, CCND1, PPP2R3A, CREB5, PRODH, CDH13, PSD4, PKIA, FARP1, GLIPR2, ALOX5AP, ANG, PRICKLE3, ACACA, CRELD1, COL28A1, AGRN, TGFBI, GDPD2, FBXL2, FHL2, MAB21L3, IL13RA1, PGBD1, FUT7, TMEM86B, REXO2, CXXC5, LXN, KIF22, IL3RA, LTBP2, LMO7, H2BC8, TMC4, TMEM219, SPTBN1, PHF19, NFIA, PLEKHF1, ZNF296, CARMIL3, COL5A3, LY6D, CDKL5, BMAL2, KHK, PDLIM2, CTH, GPC4, CREB3L2, KCTD15, PGGHG, SIRPA, ADGRB2, IL1RN, LDHB, ANXA1, ITPKB, GNPTAB, LURAP1L, CAMK1D, PTGER1, MICAL1, FLOT1, MAN2C1, TK1, SEMA6A, HEXD, SGCE, SCARA3, SPATA20, KCNJ15, LY6S, ITGA11, MYL9, BTBD2, RGMA, PLCB4, CD82, PCLAF, PRSS22, DECR2, ATG16L2, P2RY6, COL16A1, SC5D, PPBP, SH3BGRL3, ACOD1, NEIL3, CDSN, ZFPM2, NPR3, FZD1, MYLIP, TNFAIP6, MRC2, TGFB2, COL8A1, HINT2, GPR162, STEAP2, ZFP36L1, CTSH, IFI44, SH3RF2, PAX8, ANKRD13D, PIH1D1, PRSS27, CPLX2, KYAT3, SLC66A3, KLF3, PRICKLE1, CFAP46, HEXIM2, MORN2, GPR153, TNFAIP8, SCN10A, H2BC9, TGFBR3, CD80, ACTG2, OSBPL7, PFKL, ZDHHC2, RNASE4, DOK2, KRTCAP3, EBF1, CAPN6, RAB7B, NHSL1, ENPP3, TMEM63A, IFIT3, THPO, SMIM19, FANCD2, UBE2C, STARD10, CCNB1, ENPP5, ACADM, TMEM176B, ATAT1, TRO, HSPA12A, LNX1, PLCD1, DLK2, S100G, CETN2, KRT15, PLTP, CNN3, RCN3, IL18, SYT12, RAB4B, FLNA, TIMP4, STAT1, MASTL, ARHGEF19, FANCI, PDE8B, ADAM12, TAF9B, CACNA1A, C3, CAMK1, GPR176, SLC12A2, FBLN1, VCL, SHROOM3, GPR135, PAFAH1B3, PYROXD2, FAM229B, SEC16B, NOX4, NFIB, SREBF2, SLC12A5, PLEKHA2, TENT5B, GLI1, BCL9L, ACSS2, GYPC, RAB3IL1, SCD5, PDK1, MTUS1, SMAD6, PTK2B, ADAM9, TRPS1, IFNGR2, PNLDC1, ZCCHC18, TMEM263, MAB21L1, TMSB4X, PCDHB5, DHCR7, SUB1, STAT2, CELF2, IL10RB, DCLK2, TBC1D8B, ZMIZ1, PCK2, PDGFB, MYH10, NIBAN1, DPEP1, FBLN2, FAM168A, ASPM, AQP5, FAT4, RIPPLY1, FKBP1B, STAT3, CIB2, S100A13, TBL1XR1, SNAPC5, OMD, PKD2, ZAN, GBGT1, TTC7A, CAV1, PTOV1, ATP2A3, CACNA1G, SEMA3F, SMOC2, RAD51B, TMEM9, CISH, PALM3, PRR5L, LBH, SLC25A45, EFCAB11, GLOD4, PCDHGC4, DENND2A, CXCL10, CARD14, GLI2, PLOD2, CDKN1B, RFTN2, MGP, RGS5, GSTZ1, CENPA, NTN1, SELENOH, ANKZF1, KIF21B, NMRAL1, TUSC3, GLIS2, AKR1B10, WNT4, MRTFA, EFNA5, TMEM223, NOTCH3, RPGR, CERS4, PPM1H, NEK8, NRN1, BLOC1S1, RCN1, GDA, SAP25, SULT1A1, CGN, PCDHGC5, GSN, ANKRD55, DQX1, SETBP1, RARA, PPEF1, MUSTN1, ARAF, NMNAT3, CDC42EP5, TNNI3, BNC2, COL20A1, ISOC1, GALNT18, CCDC102A, MYADM, LRRC4C, CFAP100, WDR27, CFAP77, TGFB3, AGBL5, ABCG2, OSTN, DAAM2, PCDHB12, FDFT1, PSMB9, MVK, DISP2, PDCD4, PITPNM3, GPRIN3, HDAC11, PROS1, THBS2, WDR13, PLK1, SLC2A13, NMI, TNS3, ACAT1, PRSS23, TLE5, ENTPD2, COL6A3, F5, KNTC1, EGLN3, TBX6, CELF5, H1-4, SH2D3C, COLEC12, TMEM119, FLRT2, TBC1D9, METTL27, ENO2, PAK3, ZBTB7C, GPR39, NDRG1, HELZ2, NRBP2, INCA1, PPP1R3B, MTERF2, MAPK11, BCL11B, NPAS3, IFI27, NAALAD2, TGM2, CNTLN, ANXA6, ARHGEF10, ARMCX4, PCDHGB2, OLFML3, SPRY1, CMPK2, ADAM11, SELENOM, THBS3, GDI1, MATN2, CLCN6, GAS6, BNIP3, IQANK1, ZBTB16, ALDH16A1, SSBP3, LBP, ADAMTS9, SEPTIN4, ANKRD35, CEP89, TEAD3, CX3CL1, LGALS4, ARNT2, UPK3BL1, EPB41L4A, ENO3, CDC42EP3, PHYH, BCL3, ARMCX2, KRABD3, ANTXR1, CPEB1, OSR2, DHRS9, ATXN1, ECHS1, FHL1, B4GALT2, TIMP2, POSTN, CCDC28B, PLXNA4, TRAF3IP3, DEPDC1B, HEG1, NPPB, TSPAN11, TDRKH, IDH2, LIMA1, JAK3, TRMT2B, KIRREL1, KSR1, TROAP, KIFC1, LDLR, AQP1, TXNIP, GBP4, FKBP2, MAP2, CDKN3, SIRT5, DAB2, CSGALNACT1, RRM2, KLF12, STYK1, ARHGAP19, E2F7, SEMA4G, BNC1, LAMB3, CCDC8, IL34, DEPP1, TACC3, SPATS1, NR2F6, IDUA, FIGNL2, RSRC1, PLEKHN1, RND3, SFMBT2, CNTNAP1, UNC13C, MYOF, RNF150, DCN, FMN1, ADGRD1, SORBS3, PPIC, CCDC18, CAPS2, PFKFB3, SUSD2, PDZK1IP1, IDI1, LANCL2, ALDH1L2, CDC25C, NUDT14, PLXNA3, LIN28B, FBLN5, NPY1R, DRAM1, CDCA2, BCL2L12, MAP2K6, PLEKHH2, SHANK2, ANKRD1, SLC15A3, RAB32, ARSJ, ZC2HC1A, TNS1, SYTL2, AHDC1, CRACR2A, SBF2, MEGF6, PILRA, PREX2, B9D1, ADAMTS7, NUAK2, LGALS9, TNMD, CCDC62, CENPL, B3GNT9, NANOG, SMARCA1, DYNLRB1, PTGFR, IDH3G, PAXX, TMEM107, CCDC194, S100A10, KLHL33, JMJD8, METTL5, DGLUCY, NRG1, NNMT, NAGK, IFT25, NPFF, ARVCF, GALNT9, PHPT1, GGTA1, ARFGAP3, BABAM2, CD38, GPX1, MEDAG, PLEKHA6, MAPK12, KIF4A, LMO4, SLC5A9, NLRP2, PIK3IP1, TLN1, IZUMO4, ACADSB, SYNC, VEGFC, LRP1, FBLIM1, ST3GAL5, POGLUT3, BACH2, ITGB4, INHBB, LTO1, ATP2B4, SLC9A9, DOCK1, PLSCR4, NCAPD2, UBA7, IRF5, PLAU, LMNA, FAM156A, GSTT1, CYP7B1, HRH2, PODNL1, SLC10A6, ATP8B2, MCRIP1, PAPSS2, MAPK8IP1, ALG6, MIS18BP1, MYCBP, IRF9, EIF4E3, C8G, DNM1, COMMD10, CHST12, TCEA3, ANXA2, CYP1B1, STAP2, SLC25A4, C2CD5, TNFSF12, ZFYVE21, ATRX, S1PR2, ROR1, FOXM1, SOX9, GREM1, ADGRE5, HR, FGGY, RBP2, FAM227A, RAB36, PARP14, SAMHD1, DENND2D, PCYT2, SCP2, MMP2, FKBP8, PRKACA, WDR90, CD33, HMMR, PCDHB14, COL6A1, CYFIP2, AGER, DAP, EPOR, CCL7, LY75, CDH17, GNGT2, PI15, IGFBP7, FAM53B, AK5, TYMS, COL17A1, SNAI1, ATL3, MAPK3, EPHB3, PAOX, PLA2G7, PROB1, CAV2, GNG12, ATP7B, RAB6B, H1-2, ANKRD44, KIF26B, ABCA9, PEX7, ADARB1, CLDN2, ESCO2, PCDH19, RGS2, PFKM, PTN, MAN2B2, STAT5A, OSR1, STARD13, ZNF414, GLIS3, CXCL16, ZBTB4, IFITM3, NCKAP5, SEMA6D, AMT, NREP, STRA6, GPR88, CDON, GTF2I, CLVS1, USH1G, XXYLT1, ETV1, CEP63, HYI, NSD1, PHKB, SH3RF3, E2F8, LACC1, PAPPA2, IFITM1, LDB3, CYP4B1, RASSF2, ADAMTS2, GP1BB, GAS2, SYT13, GLT8D2, RTL1, VLDLR, ECHDC3, CERS1, S100A16, PHYHIPL, RGS4, VEGFD, TUBB, PDE4B, PRKG2, FAS, CAND2, GMDS, MCAM, ITGB3BP, ACSL3, CAVIN3, ANLN, MN1, CFB, TRERF1, CD248, SOCS2, CASK, PRICKLE2, NFKBIE, TTK, RALGDS, TRIQK, MARK1, KIF23, GUF1, FRAS1, ARHGEF40, BAIAP2L1, ARHGEF17, MAN1C1, VKORC1, CD47, ACKR3, MXD4, AMOT, ERICH3, MSMO1, PXDN, LIX1L, PKNOX2, OXLD1, ZBED3, VCAN, ME3, G2E3, CYP11B1, ISM1, MSLN, ANO1, CPT1C, CXXC4, ANKRD37, CPQ, RASL12, CCDC34, OPLAH, ITIH2, EPB41L4B, FAM43A, MECOM, ANP32A, SPOCD1, HOXA2, B2M, MARCKS, CALCRL, KCNK3, PDLIM5, BCAT2, KLC3, CLDN19, S1PR1, PCDHGA1, LRRC75B, CXCL17, PTPN6, CHN2, AEBP1, HOXC13, TARS3, DZIP3, LTBP4, CCDC122, PLD1, CSAD, PCCB, EFHC1, ZMYM3, CNIH2, RNF144B, NAPSA, PALM, SCLT1, ANXA8, THSD7A, MGMT, SPON2, KNL1, MAGEE1, LIPG, FAM228B, CLN6, NHLRC4, C1QTNF1, RAB27A, UNC13B, MAML2, WNT10B, COLQ, FAM114A1, IL1R1, PLAC1, SOD3, COL6A2, FYN, NAALADL1, SPEG, MYO7A, POLR3GL, PTGES3L, HSPA12B, GSTM2, OGT, IP6K3, ACRBP, MTHFS, YPEL4, TGIF2, TECR, AQP3, TM7SF2, FXYD3, SFXN3, CD34, ATP5IF1, PIGP, GARIN1B, PPP3CB, PORCN, CHST15, UPK3B, GULP1, LRRC27, KIF18A, XPNPEP2, RGS20, UTRN, ITGA1, XTBD1, BST2, RBBP9, APLP2, CKAP2L, PBX1, IKZF2, IRS1, NAA38, OCRL, TMEM45A, EVL, ECSCR, BCOR, CHRD, FAM20C, HAS2, STX2, ALDH3B2, APOD, PDK2, LRCH1, MRPL54, MR1, KLF7, PKP1, COL1A1, OSMR, MRPL24, ECHDC2, CTXN1, PCDHB15, RAB40B, HOXD3, RAB27B, DDO, SYNGAP1, GAL3ST2, DDR2, CCL17, ABHD14B, LAMA4, GRK5, CENPP, CSRP1, OTOG, LHFPL6, PRSS53, TRPV2, CRYZ, CDA, TAS1R2, FUNDC2, SORBS2, DNAJC19, ANKLE1, CIP2A, CDKN2C, RBM20, PDHA1, MRGPRF, GALK1, PLP1, POC1B, COL4A6, PDGFRL, ARSB, PARVA, PIEZO2, SLFN5, CAPN11, CALHM5, BMF, ABCB11, INSIG1, DACT3, VIM, MSRB3, NCAPH, TRIL, PHKA2, KIF15, LGALS3BP, SIX5, BCO2, SERTAD4, CCDC80, NPAS4, SEPTIN6, HMGCR, ONECUT2, COL5A1, TMEM191C, AICDA, METAP1D, IGFBP6, JADE2, PRELID2, AP3S1, SPARC, NYNRIN, CEP55, RNF207, MTHFD2L, ABCB8, PID1, SLC43A1, CCN4, FBXO5, DNAAF3, DLGAP2, GPSM1, RTL8C, MMP19, MAF, MKI67, CCND3, PRR33, RNASE10, PTH1R, NR2F2, HSD17B14, DTX3L, ADGRA2, ARRB1, ARMC2, SERPING1, APOBEC1, NEXN, PLPP3, TNFRSF18, BPHL, FANCL, GLRX, H1-0, TRIM65, LOXL3, BORA, HSF2BP, PDP1, SPARCL1, LPIN1, MVD, JAM2, ZNF423, ADAM33, MLLT3, ARHGAP23, HERC6, DSTN, TGFB1I1, CALM3, GYS1, ADAMTS6, CLMN, PDE5A, SCN2A, CRISPLD2, P4HA2, SPC25, PPP1R1B, ROMO1, SQLE, FLYWCH2, TMEM8B, MEIOB, KMT2E, SEMA3B, NEMP2, TRAPPC6A, SPATA6, DACH2, SELENON, ITGBL1, DRC2, ARAP3, APBA1, EPM2A, PRRC1, STON1, AKNAD1, KATNAL2, AOC3, TET1, RXRA, PFKP, LY6E, ATOH8, NCALD, FERMT2, WT1, H4C11, RSU1, PARP16, ZCCHC24, NPNT, ARHGEF15, ALPK1, KCNN3, ASAH1, CHST1, KANK2, TUBB2B, TPX2, LENG8, AK3, USP11, CCDC39, PCDHGB1, PTGIR, RBP1, EVA1B, ANK3, THY1, CAVIN2, NUAK1, APLN, TNXB, PLEKHG4, PPA2, FAM135B, FAM171A2, SLC2A9, CEACAM1, DZIP1, FNDC7, MUC2, CCL5, TIFA, BOK, DNM3, PDGFRB, SLC44A1, PLXNB3, PMVK, HACL1, TPM4, GNAO1, CALML4, TPI1, PCDHB7, COX6A2, GFRA1, DIRAS2, COL4A5, TMEM14A, KLHDC8A, APBB1, PCDHA3, PRDM11, PDZD7, LRRC17, ZC3H12A, PELI2, ATL1, GPHA2, LGI4, MGST3, NME4, TUBB3, PXYLP1, DIAPH3, KIF2C, WDR6, SESN3, CXCL12, ELOVL6, ANGPT4, SMCO3, NAXE, SIK1, LRRC75A, FBXL16, MAMDC2, RUSF1, SDC1, FCHSD2, H1-3, OIP5, DUSP23, TLR6, GNG2, CYGB, SH3D19, SLIT3, GCAT, GEM, ZBP1, C1QTNF5, BASP1, PXMP4, EDN1, NFKBIA, TMEM175, IFITM5, GNG11, TLCD3B, HMGN3, NCAM1, R3HCC1, INAVA, LRCH2, MYMX, ACAT2, CRYL1, TNC, SAMD14, SLC25A12, ILK, IGF1, MGST2, BIRC5, F8, H2AZ2, PTMS, ACY3, ENOX1, S100A4, PTX3, CALU, FABP5, TG, ZFTA, ZHX1, NRP2, LAMB2, RAB3A, SVOP, CSRP2, PRR11, HP, CASP7, IGIP, LGALS1, UBD, PAQR7, HMGN2, LRPAP1, RHOV, SOCS3, SGCA, DEPDC1, CD46, SMAD9, NDUFB11, SPIB, FHL3, FAAP100, IFT122, ARMCX1, DNAJC22, IDH1, SPRED3, FLOT2, OXCT1, TFAP2A, FHIP1A, TMPRSS6, SCARF2, TAGLN, SOX5, FAM124A, EEF2K, CUBN, MPP2, JARID2, STX1B, ID4, RYR1, ZFR2, ORM1, PPL, KNSTRN, PLAG1, MIIP, AP3B2, GNG7, CP, SMC4, CPE, CCDC159, B3GALNT1, RUNX1T1, H2BC6, RIN3, SYNM, PAWR, MAGI3, PCDHGA2, PAQR4, GPR173, ZMYND10, TLE2, KLHDC8B, FSTL1, ACVRL1, PLCB3, COL5A2, MSI2, RASL11A, PRCD, SLC16A4, PIGN, DHX58, SDC2, LRP5, ODAD1, SULT6B1, CEP290, ATP6V1G2, TNR, ZDHHC9, ROPN1L, GAMT, CYB561, VCAM1, SH3TC2, SKA2, PDE1C, TNNT2, BRD3OS, RUBCNL, TIPE1, SLC16A3, CETN3, CDKN2A, AOC1, NEK6, PTK7, KIZ, PSCA, COXFA4L2, TMEM95, PCDHGA3, GIPC3, ARAP1, FKBP10, RORC, PCDHB9, LPL, GPX7, IMMP2L, CPEB2, CDO1, GPR146, CORO2B, PRKAR2B, COMP, SLC35F3, NFATC4, FAH, LDHA, SYNPO2, CTDSP2, PLAC8, SH3TC1, LIMS2, SELENOW, EPB41L2, TCF25, NNT, COQ2, THAP2, NTN3, KCND1, FGD2, GRHPR, CLEC2D, PLPP5, TNNI2, SLC8A1, GAS7, EFCAB3, FKBP14, XRRA1, LAGE3, CLMP, RGL1, DCXR, TUBA1A, OAZ3, AGAP2, LRRC32, CCDC152, MXRA8, IGLON5, GFRA2, ACAP1, BDH2, SLC38A4, TZMP1, STARD4, TCP11X2, LMOD1, EPB41L3, SCRN1, ADGRG6, NID2, IFT27, P4HA3, PIPOX, STK38L, ISG20, OTUB2, ENO1, KMT5C, SGCD, ABCA4, ARL11, TST, S1PR3, PRPS2, PCDHGA6, SLCO2A1, ARHGAP33, H3C10, LRRCC1, NXF3, BUB1B, GJC2, TRIM59, TPM1

Column: PTR-40-6154-s001.xlsx-Sheet1-Unnamed_202
Genes (299): HCN3, RAB43, LRP4, UPK3BL1, JAKMIP3, ANGPT4, ELFN1, ACSBG1, BLVRB, OMD, NEB, SORT1, CPT1A, ITGBL1, GSTA2, KIF27, ZNF423, GASK1A, ASPG, BMF, ADAMTS7, FGFBP1, OSR2, SLC11A1, SAXO2, ABI3, DCHS1, FHOD3, ZPBP, RORC, HRH2, SUGCT, KANK3, PCDHA9, JAM2, MIMS2, SEMA6C, SLC16A5, AGT, ACOD1, BEND6, PRTG, COL11A1, PTCH2, RAB3IL1, CLDN15, GSTM1, DNAJC28, CCDC88B, SORD, FOLR1, ABCC2, MARCHF10, NYX, EPPK1, NAPRT, IMPG2, DRAXIN, CFAP251, RIDA, PGAM2, DPEP1, KLHL30, CCDC152, INPP5D, KIFC2, MANBA, GPR149, SCML4, INKA1, SEPTIN4, DPT, BDH2, IGSF9B, WFDC3, SLC3A1, DLGAP1, CAMKMT, SPAG6, CAVIN2, WNT10B, YPEL1, MFAP4, CFAP300, DAND5, ABCA9, CCDC194, TNNT1, TCN2, GPR153, SLC40A1, PHKG1, PTGIR, TMEM140, CFB, LIX1, IGDCC4, ATG9B, ALDH3A1, P2RX6, MRGPRD, ISLR2, ZDHHC14, KLHL10, CHST15, LRRC14B, MFAP3L, PIEZO2, SRPX2, LRRC24, IL12RB1, CD247, OGN, NOS1, TNR, PGD, KCNN1, ACACB, DIPK1A, PITPNC1, GSTA5, MYH11, TMEM204, HMOX1, SLC1A2, LGR6, NEK10, ATP13A4, CMBL, MN1, GSTA4, HOXD3, CACNB2, PABPC1L, DENND5B, ADAMTS15, NRXN2, PAQR7, TMEM91, USH1G, ESAM, ABCD2, TBKBP1, KRT8, TMEM191C, CRLF1, CYB5A, ZXDA, AGRP, SORCS2, PPFIBP2, DNAJC12, STRA6, M1AP, SUSD1, ALOXE3, PLAAT3, ATP8B3, ENHO, LAMA3, PRCD, ADCY7, LRGUK, DTX4, PIK3C2B, GALR2, THSD1, MYO7A, SEMA5A, MOCOS, MMD, KCTD14, NEURL3, SARM1, SLC25A23, CDK5R1, HMGCS2, PRXL2A, SNTA1, PTH1R, SELENBP1, NWD1, SLC22A5, MYMX, ICAM5, VNN1, FBXO2, APOD, PRR7, TBC1D10C, SLC48A1, GNMT, NAP1L2, GSTA1, PLET1, SHTN1, FAM13A, SPTBN4, MERTK, TLCD2, PTGFR, LEPR, VWA1, MTTP, FGD2, PTGDS, TNNT3, GARIN5A, FMO5, HIC1, CYGB, PARD6B, CYP2U1, MEIOB, IL16, SPAAR, TMEM229B, PSMB8, ATP1A3, CEBPB, LPCAT2, ITGB5, OSBP2, UAP1L1, INSL6, ALCAM, VAV3, GPLD1, ABHD4, OGDHL, ASGR1, MMP2, SMCO3, CAPNS2, XDH, ELMO1, CPM, FLCN, GCHFR, TMEM44, ACKR2, HSD11B1, PCDHGA12, TMEM179, EEF1A2, CPXM1, GJC2, PHOSPHO1, ENDOU, CALR3, HSPB8, ABCC4, CAPN11, UGT1A1, CSDC2, GIPC2, ITGB2, ELOVL4, PRDM9, FAM180A, GSTA3, ADAMTSL2, MYRFL, SLC7A7, PTPRJ, PLXDC1, AOX1, NME3, SH2D3C, ARHGEF6, CDKL3, FRAS1, MFSD6, CD300A, NQO1, ISLR, PRICKLE4, SSTR5, TMEM202, CAGE1, GDPD1, OLFM1, OBSCN, PARVG, SLC39A4, IL6R, HEXB, TESMIN, ENTPD2, TDRD6, COL3A1, TRPM5, RGS9BP, CCDC171, PRKAR1B, S100G, HORMAD2, PRSS35, RAP1GAP2
